Paper: PMC10106634
Gene lists read by software from the paper's tables and supplementary files (Rummagene). Names were converted to human gene symbols, whatever the organism studied; row order is not kept.

Column: DataSheet1.docx-0-Gene_names
Caption: Click here for additional data file
Genes (15): NTSR1 CDX2 MCOLN2 CPLX2 CSN1S1 GLB1L3 ADH1C DEFA3 PCARE ARL14EPL EREG TNNC2 ABCC8 CD70 CD200R1
